Paper: PMC9708595 (part 20 of 25)
Source: Rummagene, which extracts columns of genes from supplementary tables. Genes are given as human symbols even where the study used another organism, and not in the table's order.

Column: 41380_2022_1621_MOESM2_ESM.xlsx-S1-gene_sets-SYNGO_synprocess
Caption: All **1**  Supplementary tables
Genes (802): IL1RAP, WASF3, STX1A, CACNG8, RAB21, WNT7A, RPL18, NRN1, ACTR3, NRG3, SLC8A2, CDH9, NRG1, GHRL, FZD1, SHANK3, KCNC4, KCNJ11, NCAN, CLPTM1, RPL7, SPTBN2, GRN, PCDH8, KCNMA1, CHMP2B, GLRA2, ADGRB3, LPAR1, SRGN, ATP6V1B1, IQSEC2, HAP1, LRRC4C, PCDH17, TRIM3, PTPRS, NAPB, DLGAP1, ARRB2, RPLP2, GRIA4, MAPK14, PICALM, KALRN, ERBB2, FILIP1, NPTXR, STXBP4, BLTP1, GABBR1, SHISA9, GPC4, ABI2, HRAS, MECP2, ELAVL4, CALB2, DTNBP1, PRKAR2B, CDH1, GABRD, TANC1, INA, APP, KCNJ9, KLHL17, STX6, ITGA3, DRD5, DLG4, NECTIN1, ERBB4, STON2, RAB27B, NRCAM, GABRA1, ATP6V1G1, NTNG1, SLC6A9, CHRNB4, SLC6A6, CHRNB2, WNT3A, CLTC, DLGAP3, NETO1, SLC17A7, NOS1, GHSR, SACM1L, ABHD17C, PPP1R9A, ARF6, GPHN, SLC6A1, VCP, KCNJ8, SYNGR1, CHRNE, CACNG4, EPHA3, CASK, GLRA3, BIN1, HNRNPU, SRCIN1, CACNB4, CSPG5, STAU2, GABRB2, ACTG1, LRRC4, NBEA, TSC2, CHRNA5, UNC13C, ARHGEF15, ATP6V1B2, DIAPH1, DOCK1, GABRA6, SKP1, RIMS1, NTNG2, RPS24, SNAP91, RPL38, RPL17, SYT6, CHRNG, SNAP25, GIT1, ATP6V1H, CHRNA6, RAB3A, RGS7, IGSF9B, CPEB2, SHISA7, EFNB1, RPL36, RPL26, YWHAE, CTNNB1, PTPRF, NRXN3, GSG1L, STX1B, PSEN2, RGS7BP, HNRNPK, EEF2K, ITPKA, ARL8B, WLS, PCLO, AP1G1, PFN1, ATP6V0A4, YWHAH, ITGB1, ITGB3, CHRNA10, PTN, SV2A, EIF4A3, SLC30A3, BTBD8, CTNND2, CLSTN3, DOCK7, DNM1L, GRIN2C, AKAP7, GABRA2, NLGN2, PPP3CC, KCNJ6, NPY, RPL27, SIRT2, RIMS4, CHRM1, SYT11, AMPH, PLD1, RAPGEF4, ARF1, NEFL, MARCKS, FLOT1, RPH3A, DLG5, PTPRT, GAD2, PRKACA, RNF10, CADM1, CDC42, RAB11A, BDNF, FZD9, BTBD9, RIMBP2, TAMALIN, SLC6A8, DNAJC5, FYN, CNTN5, RAB26, FLRT3, LRFN5, SYNGR2, CPLX2, ABI1, ADORA3, RPL4, GRIK1, SEMA3A, LHFPL4, PTK2, RIMS3, RPL23A, SLC6A11, PLS3, GABRG2, DISC1, CDH10, SYT10, NGDN, ADGRB1, SYDE1, NF1, L1CAM, DOC2A, USP46, SYDE2, RAB8A, VPS18, CYTH1, ABL1, ITSN1, NRXN1, DVL1, SYT1, SH3GL2, P2RX1, STX3, DBNL, GABRG3, ADCY8, DPYSL2, RPS27A, RAP1A, ABHD17B, WNT5A, CHRNB3, CDH2, KCND2, GPC6, SEPTIN5, MDGA1, IGF1, SHANK1, FBXO2, PLCB1, PLCB4, DACT1, ACHE, RPL11, APBA1, IQSEC1, ERBIN, SNCA, GRIN2D, GRID2, AGRN, DLGAP2, GABRA5, CDH11, SLC18A2, NGEF, EPHB1, NRGN, SCN2A, STXBP1, C1QL1, CHRM2, HTT, RPL13A, KCNH1, GRIP2, NRP2, RPL37, TUBA1A, PPP3R1, GABRA3, PRKCE, APBB1, GRIK3, CTTNBP2, EEF2, RPL6, CPLX1, PORCN, SYNGAP1, NRG2, RPS14, FRMPD4, KIF17, MARCKSL1, LRRTM4, TENM4, WASL, ANKS1B, NCKAP1, KCNN2, KIF5A, SRC, PFN2, ERC2, SEPTIN7, CDKL5, EHD1, GABRA4, GABRB3, SLITRK3, GRIN3B, NUMB, RPS27, GRIN2A, C1QL3, ARF4, DRD1, CAMK2A, UNC13B, P2RY4, CHRND, TERF2, CSNK2B, SYNGR4, SLC1A6, CACNB2, SYN1, MAPK3, ABHD6, TENT2, HNRNPM, SLC8A1, HTR2A, CHRNA1, PLEKHG5, ATP2B2, ALK, GLRB, LRRTM3, ARHGEF7, SEPTIN11, PLAT, CACNA1B, RPS26, RPL7A, EGLN1, TSPOAP1, MARK2, SLC17A6, MAGI2, RPL36A, PTPRO, VGF, DNAJC6, LZTS3, CTNND1, GRIPAP1, LRFN2, DCC, PAFAH1B1, BCR, CHRNA3, VAMP2, CDH6, DGKQ, GRIA1, TAOK2, AKAP12, PACSIN1, NPY1R, SLITRK4, CRKL, SH3GLB2, RPS5, DGKE, SCRIB, KCNQ5, SORCS3, SLC17A8, CBLN2, P2RY1, DRD3, SLC6A4, EFNA5, PLXND1, PTPRA, CACNG2, SLC10A4, PURA, TUBB, SNAP23, SLC6A5, KCNJ3, PTPRD, KCNA1, GIPC1, ERC1, PPFIA4, RPS13, LRRTM2, NAPA, MYO9A, CACNA1E, TENM1, EIF4EBP1, DBN1, SNAP47, CALB1, RPL10, RPS12, NLGN3, CHRNA4, RPL24, GSK3B, SV2C, KCNC1, GPM6A, ADRB1, AGAP3, AKAP9, CALY, SHANK2, EPHB2, GRIK5, STXBP5L, PDE4A, SCAMP5, ADGRL2, KCNMB4, AP2M1, DRD4, HSPA8, FBXL20, IQSEC3, GRM5, CBLN1, SDCBP, RPLP0, NTN1, KPNA2, P2RX7, PRKN, RPL10A, LAMA5, ITPR1, LZTS1, MYO6, PICK1, HIP1, PRRT2, EPS15L1, DLG1, CACNG5, PRKCI, SLC18A3, PLXNA4, BCAN, PRR7, PPFIA3, STAT3, CABP1, RPS16, DNM2, RPL9, TNIK, SFPQ, CUL3, CHRNA9, SCN1A, CLEC3B, SGTA, SIPA1L1, TIAM1, CADPS2, SPTB, SLC6A2, GABRE, SYNGR3, FLOT2, FBXO45, RPL14, HTR7, CDK5R1, LRRTM1, LGI1, RGS14, CNR1, STX4, P2RY2, EPHA4, DGKI, CTTN, APOE, NDRG1, PIN1, RBMX, NPTX2, ATP6V1E1, RAB3B, EPS8, GRID1, CLEC3A, TNR, GUCY1A1, HOMER1, SLITRK1, VAMP4, DGKZ, ADGRL3, KCNA2, CAMKV, SHISA6, RPS28, PPP3CA, RAP1B, BAIAP3, GABRR2, NETO2, SLC8A3, MYH10, PLXNC1, GRM1, SYNPO, HIP1R, RAPH1, GRM8, RPS11, CAMK1, CACNA1A, RPL27A, STAU1, RNF19A, SYN3, CPLX3, TUBB2B, SLITRK2, GRIK2, NPTN, WASF1, MPP2, ATP6V0A1, RPL23, PENK, ATP6V1D, TENM2, STX12, CDK5, EPHA7, NOS1AP, RPL22, NCAM1, OPHN1, RAB35, DGKB, DAG1, CAMK2B, STXBP5, ADAM10, RPL37A, ZDHHC5, RAC3, RPS10, ADORA1, BACE1, SPARC, SLC32A1, CACNA1D, MAPK10, CYFIP1, SNAP29, EPN1, ADAM22, MTOR, DNM1, NRP1, ADORA2B, SLC6A3, NLGN1, LRRC4B, GRIA2, NUMBL, PRKCG, IL1RAPL1, TRIO, ARC, NCS1, ACTB, ATP6V1G2, PLG, GRM7, ADRB2, HTR3A, GAP43, ATP6V1F, HPCA, DAGLA, ATP6V0D1, RELA, SYNJ1, RAPSN, SCN10A, NPTX1, KCNA4, LRFN4, FLNA, GPER1, ACTN1, CLCN3, ADRA1A, ELAVL2, PACSIN2, NR3C2, NEDD4, RPL13, UBE3A, FMR1, SLC2A4, ROCK2, GABRR1, GRIN2B, EFNB2, ATAD1, SYT2, EFNB3, PPP3CB, CHRNB1, ATP6AP1, GABRB1, ARHGAP22, CRTC1, PLCG1, ADD2, CAMK4, WASF2, VTI1A, PIP5K1C, ARHGEF9, KPNA1, KCNC2, GRIK4, GAD1, GRIP1, NTRK3, GRM4, CNTNAP4, AP2B1, SLC6A7, SEMA3F, MADD, RPL8, P2RX3, CTNNA2, SYT4, VAMP1, P2RX2, NSMF, C1QL2, RPL28, GAPDH, UNC13A, PPFIA2, DNM3, BSN, ABL2, BAIAP2, PRKCA, MAP2K1, CADPS, SPARCL1, SNAPIN, SLC16A3, RPL5, RIMS2, PAK1, FRRS1L, RPL35A, SYP, DOC2B, YWHAZ, GLRA1, CPT1C, BEGAIN, RPL12, AP3D1, DRD2, VHL, TENM3, CNIH2, SYT9, EXOC2, ATP6V1C1, RPL35, IGF1R, RNF216, HOMER3, HTR1A, PAK2, SORT1, NSF, SLC1A2, PRKAR2A, APBA2, ARHGAP39, RPS15A, CRK, GRIA3, ATP2B3, CRIPT, CNKSR2, CHD4, LAMB2, PSEN1, SYT7, VPS35, CANX, CNIH3, ADRA2A, NSG1, RHOA, HTR1B, PTK2B, DLG3, GRIN3A, PRKCB, PSD, PRKAR1B, CDH8, ATP6V0C, CTBP2, RHEB, FEZ1, EPS15, SYNE1, ARHGAP44, CLSTN1, NEFH, FARP1, ABHD17A, PPFIBP2, PAK3, MYO5A, UBA52, CPEB1, MDGA2, ABI3, TMEM163, AP1S2, IL1RAPL2, WNK1, CTBP1, RPL29, NTRK2, RPL15, EIF4E, RPL34, SLC6A17, SV2B, CACNG7, CHRNA7, GIT2, MYO5B, ADCY1, CFL1, LRRK2, AKAP5, ARL6IP5, FZD5, SYN2, GRIN1, SNCB, DLG2, NDRG2, ABR, RAB5A, COMT, LRFN3, LRFN1, JAK2, RPL32, CACNG3, ADORA2A, ROR2, USP8, PPFIA1

Column: 41380_2022_1621_MOESM2_ESM.xlsx-S1-gene_sets-GO_0099536
Caption: All **1**  Supplementary tables
Genes (169): PTN, CHRNB2, CHRNA7, P2RX3, ABR, GLRA3, GRM5, PPP3R1, ADCY1, TNR, PLAT, STAU1, PLCG1, APBA2, GUCY1A1, ADORA3, BTBD9, PRKACA, GHRL, INA, SRGN, NTNG1, PTK2B, WLS, NRGN, BACE1, AKAP7, DGKE, CHRNA5, NPTN, TENM4, FARP1, PDE4A, CAMK4, CADM1, NCAM1, JAK2, ADORA2A, CHRNA6, VGF, CAMKV, ADORA2B, HTR1B, ADCY8, DNM1, GRM4, NOS1, NRXN3, IQSEC2, BDNF, GRIN3A, NRG3, IGF1, SYT4, NEFL, ROR2, WNT5A, EIF4E, LRRC4, CHRNB3, CYTH1, IGF1R, PFN1, BAIAP3, DLGAP1, HNRNPK, DLGAP3, TENM1, WNK1, IL1RAP, DRD4, PTPRS, SORCS3, LRFN2, PENK, ABHD6, PRKAR2A, HTR1A, SLC6A6, PAFAH1B1, SHANK3, TRIO, LRRC4C, DAG1, BAIAP2, DLGAP2, PAK1, ARHGAP44, DCC, DGKI, NR3C2, L1CAM, IQSEC1, TUBB2B, PLG, TENM3, EPHA7, UBE3A, ARRB2, CHRNA4, CNR1, SYNGAP1, NRXN1, TENM2, GHSR, ALK, PACSIN2, MYO6, YWHAH, PCDH8, ADRA1A, FYN, GRM8, MYO5B, NEFH, ADRA2A, CFL1, APBA1, DGKB, CNTNAP4, CDH2, DRD2, CHRNA3, AKAP12, ANKS1B, STAT3, NCAN, SHANK1, KCNN2, CHRM1, DRD1, ITGB1, STX3, NRN1, ADRB2, CDKL5, GIPC1, PFN2, GRM7, NTNG2, MAPK3, CPEB1, GPER1, PPP1R9A, HIP1, RGS14, PLCB1, ARC, PTPRD, PRKAR1B, PRKAR2B, PLCB4, SYNPO, EPHB1, PRKCE, CHRM2, GSK3B, WNT3A, DAGLA, NTRK2, HTR2A, PPP3CA, CDH11, EFNB3, IL1RAPL1, HTR7, BCR, CHMP2B, PTPRA

Column: 41380_2022_1621_MOESM2_ESM.xlsx-S1-gene_sets-GO_0099537
Caption: All **1**  Supplementary tables
Genes (167): CHRM1, CHRNB3, BAIAP3, TENM3, CHRNA6, IGF1, PTPRD, NR3C2, ADORA2B, WLS, TRIO, LRRC4, CDH11, HTR1A, PRKAR1B, WNT5A, DLGAP3, MYO5B, PTN, PRKACA, CFL1, ITGB1, GRM5, CPEB1, WNT3A, CHRM2, ADCY8, GRIN3A, GUCY1A1, BDNF, DRD2, DNM1, P2RX3, DAG1, BCR, UBE3A, GRM8, EFNB3, NRG3, PRKAR2A, DAGLA, PLAT, PFN2, GRM4, GHSR, ROR2, IL1RAPL1, L1CAM, SLC6A6, IQSEC2, DCC, ADRA2A, WNK1, DLGAP2, HTR7, DRD4, HTR2A, STX3, MAPK3, IL1RAP, NEFH, INA, ADCY1, CHRNA3, HTR1B, CAMKV, TENM2, NPTN, PLG, PAFAH1B1, NRXN3, BACE1, NTNG1, STAT3, PTK2B, PTPRA, FARP1, PPP3R1, CHRNA5, LRRC4C, DGKB, PCDH8, PTPRS, CAMK4, SHANK3, PLCG1, ANKS1B, STAU1, CDH2, AKAP7, TNR, BAIAP2, CNR1, NRGN, ADRA1A, SHANK1, APBA2, DRD1, NRN1, GRM7, ALK, BTBD9, PRKCE, PRKAR2B, PDE4A, GIPC1, GPER1, PAK1, DLGAP1, CYTH1, CADM1, KCNN2, NCAN, DGKI, GSK3B, EIF4E, SRGN, HIP1, JAK2, DGKE, GHRL, PLCB1, SYNPO, ARHGAP44, SYT4, VGF, PFN1, PPP3CA, IQSEC1, CHMP2B, NEFL, CDKL5, TENM1, FYN, EPHA7, TUBB2B, NRXN1, NTNG2, PACSIN2, ARC, PLCB4, AKAP12, IGF1R, TENM4, APBA1, NTRK2, ARRB2, ADORA2A, GLRA3, HNRNPK, YWHAH, MYO6, SYNGAP1, EPHB1, CHRNA7, PPP1R9A, LRFN2, ADORA3, SORCS3, CNTNAP4, CHRNA4, ABR, NCAM1, RGS14, ABHD6, CHRNB2, ADRB2

Column: 41380_2022_1621_MOESM2_ESM.xlsx-S1-gene_sets-GO_0050804
Caption: All **1**  Supplementary tables
Genes (81): PTN, NCAN, PAFAH1B1, VGF, NTNG1, CFL1, RGS14, FYN, MYO5B, JAK2, DLGAP2, PPP1R9A, PTPRA, DGKE, PTPRS, CDH11, WNT3A, CAMKV, PFN1, ITGB1, STX3, PFN2, GRM5, AKAP7, BAIAP2, NCAM1, ADCY1, SHANK3, L1CAM, AKAP12, PACSIN2, EPHB1, BTBD9, GPER1, CNTNAP4, PRKAR1B, STAU1, ROR2, ABR, DLGAP1, HNRNPK, DGKB, BCR, ARC, SRGN, EPHA7, WNK1, DLGAP3, LRFN2, BAIAP3, WNT5A, CDH2, MAPK3, CHMP2B, PLCB4, PTPRD, CPEB1, PLCG1, SYNGAP1, ARRB2, LRRC4C, PDE4A, PRKAR2A, UBE3A, CDKL5, TNR, SLC6A6, P2RX3, PRKAR2B, LRRC4, PCDH8, DNM1, NTNG2, IQSEC2, STAT3, ARHGAP44, TUBB2B, NRG3, SHANK1, ADCY8, KCNN2

Column: 41380_2022_1621_MOESM2_ESM.xlsx-S1-gene_sets-GO_0007268
Caption: All **1**  Supplementary tables
Genes (142): PFN2, DLGAP2, GRM4, IGF1R, NEFH, HTR7, DNM1, PTN, TUBB2B, DRD1, MAPK3, HNRNPK, IQSEC2, ITGB1, NCAN, GRM7, CHRNA3, CAMK4, EPHA7, CNTNAP4, PAFAH1B1, VGF, LRRC4C, HIP1, ARC, KCNN2, PLCG1, YWHAH, CPEB1, GRM8, APBA1, CHRM2, AKAP12, DGKI, ARHGAP44, SYNGAP1, ADRA1A, CHMP2B, HTR1A, PACSIN2, PRKAR2A, ADRA2A, PRKAR1B, DLGAP3, CHRNA6, NTNG1, ADCY1, STAU1, L1CAM, DRD2, PRKAR2B, RGS14, HTR2A, JAK2, SORCS3, WNK1, CYTH1, APBA2, DGKB, NEFL, CHRNA5, SHANK1, PCDH8, MYO5B, ADRB2, SYNPO, UBE3A, AKAP7, GIPC1, ABR, CFL1, BTBD9, BAIAP2, NRXN3, GSK3B, ANKS1B, ADCY8, SRGN, NR3C2, NTNG2, DLGAP1, DGKE, BACE1, INA, GHSR, ARRB2, STX3, PDE4A, CDH11, GPER1, LRRC4, MYO6, WNT3A, NCAM1, NRN1, PRKACA, PTPRS, PTK2B, PPP3R1, ADORA2B, PLCB4, CHRM1, BCR, PPP1R9A, CHRNB3, STAT3, CDH2, CHRNB2, GLRA3, LRFN2, PTPRD, HTR1B, PRKCE, CHRNA7, PLCB1, SHANK3, TRIO, GRM5, GRIN3A, ROR2, CAMKV, P2RX3, PPP3CA, CDKL5, IGF1, PFN1, DCC, PTPRA, GHRL, IQSEC1, TNR, DRD4, ADORA3, SLC6A6, CHRNA4, EPHB1, NRGN, WNT5A, ADORA2A, NRG3, FYN, BAIAP3

Column: 41380_2022_1621_MOESM2_ESM.xlsx-S1-gene_sets-SYNGO_metabolism
Caption: All **1**  Supplementary tables
Genes (94): EEF2K, PIN1, TRIM3, RPL14, RNF216, ACHE, RPS27, RPS28, FMR1, RPL35, RPL27, CPEB2, RPL15, NGDN, RPL32, RPL36, RPS26, RPL9, SLC6A7, EGLN1, RPL24, CDH1, RPL12, RPLP0, RPL8, RPL4, FBXO2, EIF4E, RNF19A, RPS5, RPS14, RPS24, RPS16, ELAVL4, ABHD17B, PRKN, RPS11, RPL28, RPL10, ADAM10, EEF2, RPL37, MTOR, VHL, CUL3, RPL7, RPS13, CPEB1, RPL23A, SLC16A3, RPL13, GAPDH, CYFIP1, RPL29, RPLP2, FBXL20, RPL6, RPL17, RPS12, GAD1, RPL5, PSEN2, RPL34, RPL7A, RPL26, CNR1, EIF4A3, RPL38, PLEKHG5, RPS10, EIF4EBP1, COMT, RPL36A, SLC6A8, UBA52, RPS27A, RPL11, RPL22, RPL13A, RPL23, PSEN1, TENT2, USP8, RPL27A, RPL37A, KLHL17, GAD2, RPL18, NEDD4, RPL35A, SLC6A17, RAB26, RPS15A, RPL10A

Column: 41380_2022_1621_MOESM2_ESM.xlsx-S1-gene_sets-SYNGO_presynprocess
Caption: All **1**  Supplementary tables
Genes (239): SYT7, P2RY4, STX1B, GRIA1, CDK5R1, ACTB, GRIN2B, CTNNB1, KCNC1, RIMS2, PRKCA, STON2, GAPDH, KCNH1, PPP3CC, HTR3A, DNAJC6, DGKQ, SNAP91, GABRA3, AP1S2, FBXL20, GIT2, SYT9, KCNC2, LPAR1, SNCB, VPS35, ABI3, CALB1, SYNJ1, SLC18A3, SCAMP5, ATP6V0A1, SGTA, STX12, TSPOAP1, ATP6V0D1, ITSN1, EPS15L1, PRKAR1B, ERC2, NPY, FLOT1, RAB35, CDK5, CACNA1E, KCNJ8, EHD1, P2RX2, DTNBP1, CANX, NRXN1, SLC6A1, CPLX1, GLRA1, GRIK3, GRIA2, STX6, PLD1, CPLX2, SYN3, SLC6A3, CTBP2, SLC18A2, ATP2B3, P2RY1, EPS15, DOCK1, DOC2B, ATP6V0A4, GABBR1, PRKCB, AP2M1, SYP, HTR1B, RAB3A, ERC1, GRIA3, ATP6V1G1, SLC10A4, SYT10, WNT7A, STXBP1, SV2B, OPHN1, DRD3, PPFIA2, SLC6A4, SYT2, SV2C, DNM2, CLCN3, GRIA4, PIP5K1C, SLC17A8, STXBP5L, SLC2A4, ACTG1, SCN2A, SLC30A3, DIAPH1, CADPS2, CACNA1B, TMEM163, GRIK2, UNC13A, SNAPIN, CPLX3, ADORA1, PPP3CB, SYNGR1, ATP6V0C, SCRIB, ATP6V1F, VTI1A, SLC17A6, MARCKSL1, DOC2A, GABRA5, UNC13C, P2RX7, SLC1A6, GABRB2, SNCA, PRKCG, AMPH, DVL1, GABRB1, PPFIA3, KCNC4, PRRT2, CACNA1A, VAMP4, PLS3, KCNMB4, CAMK2A, ATP6AP1, ATP6V1H, SEPTIN5, AP3D1, UNC13B, PACSIN1, NPY1R, HSPA8, ATP6V1E1, SYN2, VPS18, SLC1A2, PCLO, NSF, SNAP25, ATP6V1B2, SCN1A, KCNJ11, GRIK1, GRIN1, SH3GL2, SLC17A7, DNM1, RAPGEF4, KCNJ6, SLC6A2, AP1G1, DNM1L, SYNGR2, ATP6V1B1, KCNJ3, GRIN3B, RIMBP2, ATP6V1C1, CNR1, SLC6A5, CACNA1D, CSPG5, P2RX1, RAB3B, KCNMA1, SCN10A, KCNA2, SYT1, P2RY2, VAMP2, RPH3A, PICALM, SLC32A1, RIMS1, SLC6A11, RAB27B, SLC6A9, RAB5A, DNM3, ATP6V1D, STXBP5, STX3, GABRA2, CASK, PRKN, STX1A, CACNB2, ARL6IP5, BIN1, LRRK2, NAPB, GRIN2D, ABI2, SYT11, KCNA4, SV2A, CLTC, BLTP1, CACNB4, KCNQ5, GIT1, ATP6V1G2, KCNA1, VAMP1, NCS1, ARF6, SYN1, GRIN2A, DRD2, SYNGR4, SNAP29, GRIK4, EPN1, CADPS, BSN, GABRA1, GRIK5, BTBD8, NAPA, KCNJ9, SYNGR3, AP2B1, CALB2, FBXO45, ABI1, DNAJC5

Column: 41380_2022_1621_MOESM2_ESM.xlsx-S1-gene_sets-GO_0099504
Caption: All **1**  Supplementary tables
Genes (171): SV2A, STX1B, STXBP1, SYN3, SLC18A2, SYT11, ATP6V1H, PPP3CC, ATP6V0A4, AP1G1, STX6, CLCN3, ATP6V0D1, SLC10A4, ERC2, ATP6V1F, AP3D1, PLD1, ERC1, TMEM163, PLS3, P2RX1, DOCK1, SLC30A3, RIMBP2, SV2C, LRRK2, CSPG5, SNCA, CTBP2, RAB3B, GIT1, PRKCG, SLC17A6, SYT7, CACNA1B, EPS15L1, PRKAR1B, EPS15, UNC13C, DOC2B, ABI1, RPH3A, PCLO, CASK, RIMS1, PRKCB, SLC32A1, ATP6V1G1, SNAP25, SLC2A4, RAB5A, VTI1A, HTR1B, PIP5K1C, DTNBP1, SYNGR4, OPHN1, DNAJC6, DNM1, ACTB, NPY, RAB3A, FBXL20, SYNGR1, DNAJC5, SYN2, EPN1, UNC13A, CADPS, STX12, BLTP1, CDK5R1, ATP6V1C1, P2RY4, PRRT2, SCRIB, SYNGR3, AP2B1, DNM2, BTBD8, DNM3, LPAR1, KCNH1, DNM1L, GIT2, RAPGEF4, SLC18A3, RIMS2, NPY1R, SNAP29, ABI2, ATP6V0C, ATP6V1D, STON2, ATP6V1G2, STXBP5L, WNT7A, VAMP2, SYT1, FBXO45, AP2M1, CADPS2, PICALM, SNCB, SEPTIN5, NAPA, CLTC, RAB35, NRXN1, RAB27B, VPS35, ATP6V1B2, CAMK2A, SYN1, SLC17A7, STXBP5, SCAMP5, ATP6V1E1, PPFIA3, SYT2, SLC17A8, CANX, VAMP4, CPLX3, SNAPIN, CPLX2, SYP, CPLX1, BIN1, PPP3CB, PRKN, EHD1, DOC2A, BSN, DGKQ, VPS18, ATP6V1B1, SYNGR2, SH3GL2, CACNA1E, VAMP1, STX3, SYT9, DVL1, AP1S2, ATP6AP1, GAPDH, NSF, AMPH, PRKCA, CACNB4, ATP6V0A1, HSPA8, ABI3, ARF6, P2RX2, PPFIA2, SV2B, UNC13B, PACSIN1, SYNJ1, STX1A, DIAPH1, SNAP91, CTNNB1, ITSN1, NAPB, P2RY2, ACTG1, P2RY1

Column: 41380_2022_1621_MOESM2_ESM.xlsx-S1-gene_sets-SYNGO_postsynprocess
Caption: All **1**  Supplementary tables
Genes (179): GRIK1, NPTXR, GABRB1, NPTX2, GLRA2, DLGAP2, GIT1, CALY, SHISA9, RAPSN, GABRA1, ARC, NEDD4, GLRA1, GABBR1, AP2M1, CLPTM1, NPTX1, ADAM22, SYT4, STX4, RNF216, DLG3, CPT1C, EFNB2, AP2B1, CTNND2, RAPGEF4, PICK1, SNAP47, CHRNA4, GPC6, USP46, CHRNA1, RAP1A, HPCA, NETO2, AKAP5, FZD9, ITGB3, CACNG4, DRD4, GRIA1, CHRNB1, BEGAIN, AKAP9, LPAR1, GHSR, ATAD1, MYO6, CHRNA7, GSG1L, C1QL3, CPLX1, KCND2, CACNG2, MAP2K1, PACSIN1, OPHN1, PORCN, GABRA5, KALRN, NRG1, NRXN3, ERBIN, EPS8, EPS15, CHRNB4, GABRA3, CACNG3, CHRNA10, CACNG8, GRIN2C, PAK1, SLC8A2, STX3, GABRR2, MAGI2, HOMER3, SHISA6, CAMK2A, HOMER1, DAG1, GRIN2A, CHRND, PAK3, MYO5A, HAP1, SYT6, WNT5A, SLC8A3, GABRD, DLG4, ERBB4, SYNE1, SNAP23, GRIA2, CHRNB2, IQSEC2, KCNA2, GRIA4, HRAS, C1QL2, DRD5, FLOT2, GABRB3, GRIN3A, CALB1, ITGB1, FRRS1L, SCRIB, YWHAE, NUMB, RGS7, GRM1, LGI1, DLG2, SIRT2, NETO1, RGS7BP, GABRA6, SRC, GABRA2, NR3C2, CACNG5, RAB5A, SYNPO, PIP5K1C, CNIH2, GABRA4, ERBB2, NOS1, NBEA, GSK3B, LHFPL4, GABRR1, SLC8A1, KCNA1, GABRE, TNIK, AGAP3, CHRNA3, GRIA3, GRIK2, ADAM10, PAK2, GABRG3, GRIK5, GRIN2B, CHRNA9, GLRB, GRIN1, CACNG7, CHRM1, ZDHHC5, GABRB2, GPC4, GABRG2, ADRB1, ITPR1, STXBP4, DRD3, PRKCI, ATP2B2, CHRNG, SYNJ1, IQSEC1, GRIN2D, CHRNE, SH3GLB2, SHISA7, KCNC4, CTNND1, CNIH3, DLG1, GPHN, HIP1, PPP3R1, PRKN

Column: 41380_2022_1621_MOESM2_ESM.xlsx-S1-gene_sets-GO_0099072
Caption: All **1**  Supplementary tables
Genes (101): CPT1C, SYNE1, YWHAE, NRXN3, GSG1L, STX4, GSK3B, MAGI2, ITGB1, SNAP23, PRKCI, NUMB, SNAP47, C1QL3, PAK3, ERBB2, NPTXR, STX3, SH3GLB2, CPLX1, MYO6, LGI1, ATAD1, SIRT2, HAP1, RNF216, CALY, OPHN1, DRD5, PPP3R1, ARC, GPHN, CLPTM1, RAPGEF4, SYNJ1, MAP2K1, AKAP5, CACNG3, PORCN, RAPSN, EPS15, SHISA6, SCRIB, CTNND2, ITGB3, CACNG8, ERBIN, LHFPL4, NPTX1, PACSIN1, DLG4, FRRS1L, AP2B1, DRD4, ERBB4, ZDHHC5, AGAP3, DLG2, PAK2, ADAM22, PICK1, KALRN, CNIH3, RAP1A, PAK1, DRD3, CTNND1, GHSR, EPS8, TNIK, AP2M1, NPTX2, GIT1, C1QL2, DLG3, IQSEC1, CAMK2A, NEDD4, CACNG7, CACNG2, PIP5K1C, NRG1, STXBP4, DLG1, GPC4, DAG1, NETO1, HRAS, FLOT2, PRKN, LPAR1, NBEA, GPC6, NETO2, ADAM10, HPCA, IQSEC2, EFNB2, HIP1, RAB5A, USP46

Column: 41380_2022_1621_MOESM2_ESM.xlsx-S1-gene_sets-GO_0099173
Caption: All **1**  Supplementary tables
Genes (66): SHANK2, GHRL, TSC2, IQSEC3, PAK3, WNT5A, FZD9, WASL, CDKL5, CHMP2B, ABHD17C, CNKSR2, MYO9A, ABHD17A, IL1RAPL1, ABHD17B, NRP1, VHL, GRID1, ARHGAP22, DLG5, HNRNPK, NDRG1, SRGN, HNRNPM, EPHA7, ACTR3, ABI2, DACT1, PSEN1, PTPRF, TAOK2, TIAM1, DVL1, RAPGEF4, NDRG2, PSEN2, LRFN2, TANC1, ITSN1, PAFAH1B1, MARK2, RHEB, SHANK3, GHSR, ARHGAP39, WNT7A, HIP1R, ITGA3, HSPA8, RBMX, NRCAM, CDC42, NRP2, BAIAP2, NF1, ADAM10, DGKB, ROR2, LAMA5, SPTBN2, SEPTIN7, SEMA3F, WASF2, DISC1, ARF4

Column: 41380_2022_1621_MOESM2_ESM.xlsx-S1-gene_sets-GO_0060078
Caption: All **1**  Supplementary tables
Genes (54): GRIN1, GLRA1, CHRNA7, CHRNA10, GABRE, CHRM1, CHRNA3, GRIN2C, GABRA4, CHRNB4, GRIN2A, GRIA3, GABRG2, CHRNE, CHRNB1, CHRND, CHRNA4, KCNA2, GRIK2, GRIK5, NR3C2, KCNA1, GABRA6, GRIN2B, ADRB1, GABRA3, CHRNG, GABRD, GABRB2, GABRA5, GABBR1, GRIA2, GABRB1, GABRA2, KCND2, GRIN2D, GLRB, KCNC4, GABRG3, GRIK1, CHRNB2, GRIA4, RGS7, CHRNA9, GABRB3, GRIA1, GLRA2, GRIN3A, CHRNA1, GABRR2, NOS1, GABRR1, RGS7BP, GABRA1

Column: 41380_2022_1621_MOESM2_ESM.xlsx-S1-gene_sets-GO_0016079
Caption: All **1**  Supplementary tables
Genes (69): CACNA1E, CPLX1, P2RY4, SYT1, STX3, RIMS2, CAMK2A, VAMP2, ERC2, DTNBP1, STXBP1, UNC13A, P2RX2, ERC1, KCNH1, DVL1, PPFIA2, PRKCA, SYT9, PPFIA3, P2RY2, CASK, RAB3A, SYP, CADPS, PRRT2, VPS18, P2RY1, SV2C, SV2B, PRKCG, NPY, SNAPIN, CADPS2, RPH3A, NPY1R, FBXO45, STXBP5L, SEPTIN5, DOC2B, STX1A, SNAP29, UNC13B, WNT7A, HTR1B, CTBP2, SYT2, NAPA, P2RX1, STX1B, RIMBP2, GIT1, VAMP1, GIT2, SNAP25, CSPG5, RIMS1, PRKCB, STXBP5, UNC13C, CPLX3, SYT7, FBXL20, CPLX2, DOC2A, SV2A, NAPB, CACNB4, CACNA1B

Column: 41380_2022_1621_MOESM2_ESM.xlsx-S1-gene_sets-SYNGO_translation_postsynapse; 41380_2022_1621_MOESM2_ESM.xlsx-S1-gene_sets-SYNGO_translation_synapse
Caption: All **1**  Supplementary tables
Genes (56): RPL26, RPL12, RPL23, RPS11, RPL29, RPL27, ELAVL4, RPL27A, NGDN, RPL9, RPL28, RPL17, RPL10, RPS27A, RPS28, RPS26, RPL36A, RPL36, RPS27, RPL37, RPL22, RPL7, RPS13, RPL4, RPS16, RPS15A, RPL14, RPL23A, RPL35, RPL35A, RPL5, RPS5, RPLP2, RPL34, RPL32, RPL37A, RPL13, TENT2, RPL8, RPL10A, UBA52, RPL11, RPS14, RPL24, RPL13A, RPL15, RPL6, RPS10, RPLP0, RPS12, RPL7A, EEF2K, RPL38, RPL18, RPS24, EEF2

Column: 41380_2022_1621_MOESM2_ESM.xlsx-S1-gene_sets-SYNGO_translation_presynapse
Caption: All **1**  Supplementary tables
Genes (51): RPS26, RPL13, RPL7A, RPS5, RPL12, RPL10A, RPL9, RPS15A, RPL35A, RPL6, RPS27A, RPL29, RPL22, RPS13, RPL7, RPL37, RPL13A, RPL27A, RPL26, RPL24, RPLP0, RPL14, RPS28, RPL35, UBA52, RPS11, RPL36A, RPL5, RPS10, RPS24, RPL23, RPLP2, RPL11, RPL32, RPL18, RPL34, RPL15, RPL38, RPS12, RPL17, RPS14, RPL23A, RPL10, RPL8, RPL28, RPL4, RPS27, RPL37A, RPL36, RPL27, RPS16

Column: 41380_2022_1621_MOESM2_ESM.xlsx-S1-gene_sets-GO_0099572
Caption: All **1**  Supplementary tables
Genes (298): ADGRA1, INA, TSC2, NLGN4Y, LRRC4B, CHRNA9, OPRD1, RGS9, PLCB4, GSG1L, CLSTN1, SLC16A3, CACNG7, CHRNA4, DGKI, RGS14, HNRNPH2, NR3C1, ABHD17B, NETO1, GLRA3, HNRNPA2B1, CHRM1, ADRA2C, FYN, EIF3A, EFNB2, LRFN2, SHISA7, DLG5, PHB1, GABRA6, EPS8, SHANK3, ADRA2A, RPS14, TSC1, GABRA1, AGAP3, AKAP9, GRK3, GRIK5, CTNNA2, RPL38, DTNBP1, ARHGEF9, CHMP2B, DLG3, SCN8A, DRP2, DRD5, SEMA4B, RPS25, PAK1, CACNG4, RTN4, GRIP2, NPTN, RPL8, SHANK1, ADCY1, STX1A, CNKSR2, LHFPL4, STAT3, P2RX6, DLGAP1, GABRA5, CDH10, PPP1R9B, GABRB2, MAPK1, DGKZ, GRIN2A, CABP1, CACNG2, ABL1, GABRB3, GRID1, VHL, PURA, GRIA2, NR3C2, RHEB, ZDHHC5, DLG4, CRTC1, CAMK2B, ITGA8, RPL6, RPL5, AURKA, CTNNB1, SLITRK1, EEF2K, LRFN3, RPS3, SLC30A1, KCND2, CTNND2, CRIPT, HNRNPA3, AKAP5, RPL7, RPL23, ABHD17A, RPS18, SCRIB, DISC1, DBN1, CHRNA3, CHRNB2, GRM1, SNX1, SNAP47, RAPSN, PHB2, CAMK1, PCBP2, EPHA7, CLSTN3, GRID2, CLSTN2, RPL30, LRRC7, GAPDH, TACC3, GABRA3, HTR5A, YES1, LRRC4C, IGSF9B, CHRNA7, IQSEC3, GSK3B, NPTX2, DLG2, ARF1, GRIN2B, CHRM4, NETO2, NRG1, RPS19, MYO6, ABI1, TAMALIN, YWHAZ, GPHN, FRMPD4, SLC6A9, RPL10A, KCND3, SHANK2, LRRTM4, GRIN3A, ANKS1B, ARC, PPP1R9A, ARHGAP44, TANC1, PAK2, CAMK2A, GRIP1, CHRNB1, MPP2, SEMA4F, PLEKHA5, ADAM22, KCNB1, SORCS3, SH3GL3, MAP2K1, ARHGEF2, HOMER2, HNRNPM, GRIA3, PIP5K1C, TNIK, SH3GL1, CHRNA1, MPDZ, TIAM1, LRRTM1, HOMER1, DLGAP4, GLRA1, EGLN1, GABBR1, RPL12, PTPRO, GRIA4, NLGN2, LRRTM2, CYTH2, DCC, GRIN2D, EIF4G2, AKAP1, CAPZB, DGKB, RNF10, NUMB, RGS7BP, EFNB3, SYNGAP1, PRR7, SLITRK3, KPNA2, BAIAP2, LRFN5, DLGAP3, PTPRT, CPEB1, BCR, RPS13, GABRB1, HNRNPD, DVL1, CDKL5, CACNG8, ACTN2, HSPA8, SRC, CACNG3, DICER1, ERBIN, CHRNE, ABR, PLPPR4, GABRG2, NLGN1, SRGN, HOMER3, PACSIN1, LCK, CHRNA10, NECTIN3, DLG1, PTPRF, DNM2, DAPK1, ERBB4, MAGI2, SHISA9, PSD, NLGN4X, IQSEC1, TANC2, GRK2, CHRM3, KALRN, NOS1, LRRTM3, SEPTIN11, RPL4, DRD3, GABRA4, CNIH2, SHISA6, DMD, RPL14, KPNA1, DROSHA, PAK3, PTK2B, LRFN4, ATP2B2, ADGRB3, DYNLL2, RBMX, GABRA2, NRCAM, RAPGEF4, LRFN1, IL1RAPL1, GRIA1, PTPRZ1, IQSEC2, KCNAB2, LYN, RPS27, GRIN3B, SLC16A7, LRRC4, VDAC1, RPLP0, USP8, NLGN3, RPS6KC1, GRIN1, CTNND1, LZTS3, RPL18A, CHRND, DNAJB1, HNRNPH1, DGCR8, LZTS1

Column: 41380_2022_1621_MOESM2_ESM.xlsx-S1-gene_sets-GO_0098794
Caption: All **1**  Supplementary tables
Genes (590): FRMPD4, BCL11A, CLCN3, RPL32, SYNE1, EEF2K, EPHA4, RPL29, CSPG5, KCNA2, WASF3, LRFN3, GRM5, GLRA3, AGAP2, SH3GL3, CACNG7, PPP1R9B, MPP2, GRIA1, PLCB3, ZDHHC5, TSC2, CRKL, STX4, PURA, ITGB4, SORCS3, RPL21, RPL28, CAMK4, EIF4B, RPS3, EFNB2, AKAP5, STX3, NEDD4, CHRM4, ADRA2C, SHANK2, IL1RAPL1, CHRM1, CHRM2, LRRC4, PCDH17, RGS7, PIN1, NTRK2, EIF4EBP1, PUM1, SLC1A7, NLGN1, MYO9A, DAPK1, GABBR2, ARHGAP44, ITGA3, SLC6A11, GABRB3, ITPKA, PTK2B, FARP1, RAPGEF4, ARHGAP39, RPL18A, ELAVL1, RPS7, MAPK10, GABRD, LRFN4, KCNC3, ERBB4, FLRT3, EGLN1, PHB1, SH3GL2, RPL36, RPL26, GRIA3, NETO2, RPL10A, RPL36A, CHRNA9, PRRT1, PCBP2, ADD3, PLCB4, IQSEC2, RPL23, CYFIP1, GRIN3B, ATAD1, ANKS1B, CACNB1, PLPPR4, RPL30, NTRK3, RPS20, RPS15, ERBIN, CADM1, CNTN2, ADAM10, SLC8A1, CAMK2B, LRRC7, ABL2, MYO6, HIP1, RNF216, RPS23, CAPZB, HIP1R, ADD1, CAMKV, RHOA, ITGA5, DTNBP1, CDH10, RPLP2, TACC3, LRFN5, HNRNPK, DGKQ, CANX, IQSEC1, KCNB1, DRD3, RIMS3, FBXO2, DLGAP4, SLITRK2, RGS7BP, SPTAN1, PARN, PPP1CA, RPS24, ADCY1, KPNA2, CNN3, PICALM, SLC6A6, TAMALIN, ABI1, NLGN4X, MAP2K1, NUMB, SNAP91, EFNB3, FYN, PLEKHA5, AKAP1, YES1, ITSN1, CTTNBP2, KCNAB2, RNF10, PSD, RBMX, RPL37, CACNA1E, RPS28, LZTS3, CPLX1, ATP1A3, RGS9, KCNA4, STX1A, RPL18, HNRNPH1, SRGN, GABBR1, GRM3, DLG2, GAPDH, ADD2, KCNC1, RPS13, RPS12, RPS2, RPS16, DISC1, DLGAP1, EPHB2, PRKACA, GRIN3A, OPRM1, FXR2, RPL35A, GPER1, GRIP1, HCN1, ROR2, SHANK3, STAT3, NCKAP1, GLRA1, TSC1, DRD4, MARCKS, EIF4G2, ALDOC, RTN4, RPS6, IQSEC3, CRIPT, DGKZ, ARF1, CLSTN2, GABRA6, LCK, NAPA, RPL27A, ITPR1, GABRB1, KCNC4, AURKA, GRIK5, RPS25, PRR7, PAK2, MYO5B, CAPRIN1, NR3C2, EPHA7, DLG3, CHRM3, LRFN1, CACNA1C, DAGLA, NRG1, SYT11, BEGAIN, RPS6KC1, RPS21, KCNA1, GABRE, CYTH2, CPEB3, CACNG4, GSK3B, RPL27, FLNA, DROSHA, GRIA4, SEMA4B, GABRA5, DRP2, NEFH, RPLP0, CHRNA7, ADRB2, HTR7, PTN, BCR, VHL, PAK1, ABHD17A, CACNG3, RPL13, CLSTN1, PFN1, RPS11, SLC8A2, DAG1, DLG4, RHEB, DLGAP3, NRP2, SYNGAP1, GRIP2, SYNPO, TENT2, RPL7, CTNNA2, NR3C1, DACT1, ITGB1, ARHGEF2, AGAP3, RPL34, ACTB, CDH2, SPTB, GABRA2, IGSF9B, RPLP1, GIT1, HPCA, PUM2, PIP5K1C, ADGRL2, SEMA4F, RPL7A, SCRIB, SHISA9, RPS17, HNRNPH2, ABHD17B, RPS27A, CRTC1, NGDN, RPS15A, KCND2, PTPRT, SEPTIN11, LRRTM1, NOS1, HTR5A, ABL1, GPHN, RPL9, NSMF, JAK2, DGKB, PACSIN1, MTOR, VDAC1, DLG5, CHRNA10, SHISA7, KCND3, ALK, DVL1, DGCR8, PLAT, TANC1, GRK2, RAPSN, NSG1, AP3D1, SLITRK1, FMR1, PRKCD, RPL12, HTR3A, PFN2, EIF4EBP2, ADGRA1, CTNNB1, CTNND1, PTPRF, CACNG2, PRKAR2B, DBNL, ARHGEF9, VPS35, RPL24, HAP1, GIPC1, KLHL17, NPTX2, CALY, RPS26, USP8, KCNN2, LRRTM3, RAB5A, SIPA1L1, HOMER1, DOCK10, TAOK2, RPS18, TIAM1, RPSA, NLGN3, RPL5, NEFM, SPTBN2, SCN8A, ARFGEF2, RPL22, DLG1, SHISA6, CHRNB2, PTEN, RPS10, SNAP47, P2RX6, UBA52, CDK5, TENM2, ACTR2, CPEB4, NAPB, CDH9, DRD1, DGKI, PTPRZ1, DYNLL2, RPL13A, TRIM3, SRC, ABI2, DMD, NLGN4Y, CNIH2, EIF3A, HTR2A, LPAR1, WLS, CALB1, TANC2, GRID1, SLC1A6, GRIN2B, SLITRK3, EIF4E, CACNG8, RPL8, LRRC4B, CPEB1, PPP1R1B, RPS8, MARK2, MYH10, NECTIN3, GRIA2, YWHAZ, NCAM1, EPN1, GABRA1, CTNND2, SLC30A1, CHRNA4, CNTN1, HOMER2, CPEB2, WASL, KCNJ2, ACTG1, CHRNA1, FBXO45, HNRNPA2B1, KPTN, FZD9, SLC16A7, GRIN2A, GABRB2, CDKL5, RGS14, ADGRB1, RPL6, CHMP2B, EPS8, DRD2, RPL35, GABRA4, EIF4G1, DNM2, FXR1, DRD5, CHRNB1, APC2, LRRTM2, SLC6A8, SNAP23, RPL31, GABRA3, NETO1, CACNA2D1, ADORA2A, RPL15, RAB11A, NRGN, SHANK1, NCS1, DCC, LRFN2, GSG1L, PRKCG, CDH1, RPS5, WASF1, SLC6A9, GABRG2, SH3GLB2, MPDZ, GRIK4, CPSF2, DICER1, CAMK1, NRCAM, ARC, MYO5A, CPLX2, GRIN1, CHRNA3, SLC6A1, OPRK1, ADGRB3, RPL4, SNX1, SEPTIN7, HNRNPD, CPT1C, ABR, ADORA1, RPS19, ITGA8, NOS1AP, HSPA8, HNRNPA3, CACNG5, KCNA3, ABHD6, RPL17, ATP2B2, GRK3, DNM3, CHRND, DNAJB1, ADRA1A, PPP1R9A, KALRN, RPL23A, CLSTN3, PHB2, SLC8A3, NPTN, PCDH8, PTK2, RPL14, PAK3, CABP1, LHFPL4, NEFL, AKAP9, PSEN1, FXYD6, PSD2, P2RX1, SH3GL1, GRM1, OPRD1, HTT, RPS9, LRRC4C, RPL11, SLC6A3, RPL37A, KPNA1, CHRNA6, CNKSR2, PPP1CC, RPS3A, RPS14, LZTS1, TRIO, ACTN2, CACNA1H, SLC18A2, RAC1, GRID2, NRP1, HOMER3, RPS27, HNRNPM, PRKN, CLTA, DBN1, TNIK, SLC6A4, BAIAP2, ACTR3, LRRTM4, NLGN2, MAGI2, RAB17, CALD1, RPL38, SPTBN1, GRIN2D, LYN, CAMK2A, MAPK1, COMT, FILIP1, CHRNE, SLC16A3, PICK1, GRIPAP1, CTTN, SLC29A1, ARHGEF15, ADAM22, PTPRO, RPL10, ADRA2A, INA
